Paper: PMC2968523
Gene lists read by software from the paper's tables and supplementary files (Rummagene). Names were converted to human gene symbols, whatever the organism studied; row order is not kept.

Column: e-65-0o486.nxml--DA
Genes (5): CD82, MIEN1, POLR3F, POLR3H, SUPT20H
